Paper: PMC9267777
Source: Rummagene, which extracts columns of genes from supplementary tables. Genes are given as human symbols even where the study used another organism, and not in the table's order.

Column: NIHMS1716112-supplement-Supplemental_File_3.docx-0-Gene
Caption: or drug/gene pair groups containing individual articles that were eligible for full article-level review (**Supplemental File 3**)
Genes (57): ABCB1, ABCG2, ACE, ADRA2C, ADRB1, ADRB2, AGTR1, ALDH2, APOE, BCHE, C4A, CACNA1S, CETP, COMT, CYP11B2, CYP2B6, CYP2C19, CYP2C8, CYP2C9, CYP2D6, CYP3A4, CYP3A5, CYP7A1, FCGR2A, FCGR3A, FKBP5, GNB3, GRK4, GSTP1, GSTT1, HLA-B, HMGCR, IL10, IL1B, ITGA2, ITGB3, KIF6, LDLR, LTC4S, MTHFR, NAT2, NOS1AP, NOS3, NR3C1, OPRM1, P2RY12, PCSK9, PON1, PTGS1, PTGS2, RYR1, SCN1A, SLC22A1, SLCO1B1, TLR4, TNF, UGT2B7
